Paper: PMC8421532
Gene lists read by software from the paper's tables and supplementary files (Rummagene). Names were converted to human gene symbols, whatever the organism studied; row order is not kept.

Column: Table1.xlsx-Sheet1-GENE1
Caption: Click here for additional data file
Genes (63): CEACAM3, CRACDL, MBOAT2, COL17A1, FLT3, STX3, PADI4, SYNE1, UGCG, PIP4P2, ANXA3, CAPN3, PGLYRP1, HP, IL18RAP, CD24, OLFM4, GLT1D1, CA4, CEACAM6, CAMP, MMP25, CRISP2, TCN1, PFKFB2, CD99, ATP2C2, CEACAM1, GCA, ORM1, LCN2, GYG1, QPCT, CHI3L1, PLXNB2, CLEC4D, SLC37A3, TFF3, RGL4, ANKRD22, OLR1, DENND6B, TACSTD2, SLPI, GGTA1, ARG1, CHIT1, MANSC1, DAPK2, HPR, CRISP3, ABCA13, LRRC4, BCL2L15, MMP9, CEBPE, AMPD3, CLIP2, KBTBD7, MGAM, GJB6, CYP4F3, PRSS33

Column: Table1.xlsx-Sheet1-initial_alias; Table1.xlsx-Sheet1-converted_alias; Table1.xlsx-Sheet1-name
Caption: Click here for additional data file
Genes (65): LCN2, SYNE1, PFKFB2, HPR, GGTA1, LRRC4, ABCA13, MMP9, CRISP2, QPCT, PLXNB2, ATP2C2, CYP4F2, COL17A1, CEBPE, CEACAM6, MANSC1, CRACDL, GYG1, CAPN3, ORM1, RGL4, STX3, GJB6, CD24, CLIP2, MMP25, CHI3L1, CAMP, TFF3, GLT1D1, ORM2, BCL2L15, PRSS33, DENND6B, ANXA3, CEACAM1, SLC37A3, CEACAM3, HP, ARG1, SLPI, FLT3, CYP4F3, PGLYRP1, TCN1, ANKRD22, DAPK2, MGAM, MBOAT2, AMPD3, PADI4, OLR1, TACSTD2, PIP4P2, CD99, CLEC4D, KBTBD7, UGCG, GCA, IL18RAP, CRISP3, OLFM4, CA4, CHIT1
